Paper: PMC3128407
Gene lists read by software from the paper's tables and supplementary files (Rummagene). Names were converted to human gene symbols, whatever the organism studied; row order is not kept.

Column: amiajnl-2011-000178.nxml--Prioritized_gene
Caption: relevant pathways and critical genes such as JAK2. There are undoubtedly many such genes. **Table 3**  Phenotype–pathway map genes and their stage of clinical drug development within prostate cancer (source: http://ClinicalTrials.gov and PubMed data as of December 2010)CCND3CDK(4/6/7)CDKN1CCDKN(2A/2B/2C)E2F1FGF(1/2), FGFR(1/3)HDAC1IFNGR1ITGAVJAK2NFKB1PCNAPDGF(A/B), PDGFR(A/B)PI3KR1/PI3KCARB1RUNX1STAT1SUZ12
Genes (13): NFKB1, ITGAV, IFNGR1, JAK2, E2F1, CDKN1C, RUNX1, SUZ12, STAT1, PCNA, HDAC1, CCND3, RB1
